Gene lists read by software from the paper's tables and supplementary files (Rummagene). Names were converted to human gene symbols, whatever the organism studied; row order is not kept.

Genes (6): GRM2 GRM3 GRM4 GRM5 GRM6 GRM8
Column: v1.xml-Table_1-Gene_ID

Paper: PMC4749142
